Paper: PMC3079228
Gene lists read by software from the paper's tables and supplementary files (Rummagene). Names were converted to human gene symbols, whatever the organism studied; row order is not kept.

Column: v1.xml-Table_1-Matrix
Genes (15): ONECUT1, NFE2, CDC5L, JUN, IRF8, CRX, ACOT7, ZBTB6, POU1F1, HLF, PAX1, XBP1, STAT5B, HNF1A, PLXNA2

Column: v1.xml-Table_1-Factor_s
Genes (10): XBP1, PLXNA2, STAT5B, IRF8, HLF, NFE2, ZBTB6, CDC5L, POU1F1, CRX
